Source: Rummagene, which extracts columns of genes from supplementary tables. Genes are given as human symbols even where the study used another organism, and not in the table's order.

Genes (9): CD19, CD40, IL6, CD28, TNFSF13B, CD38, IL2, IL7, CD40LG
Column: v1.xml-TABLE_2-Target

Paper: PMC11345790
